Source: Rummagene, which extracts columns of genes from supplementary tables. Genes are given as human symbols even where the study used another organism, and not in the table's order.

Genes (9): GNAO1, KCNQ3, SCN1A, TSC2, ALDH7A1, PCDH19, DEPDC5, NHLRC1, KCNT1
Column: main.nxml--Gene
Caption: seizures. The details of the genotype and phenotype of the patients are shown in **Table 1**  Details of patients with pathogenic or likely pathogenic variantsALDH7A1(p.Tyr434Cysfs*3)DEPDC5GNAO1KCNQ3KCNT1NHLRC1PCDH19SCN1ASCN1A,TSC2

Paper: PMC9719086
